Paper: PMC5367779
Source: Rummagene, which extracts columns of genes from supplementary tables. Genes are given as human symbols even where the study used another organism, and not in the table's order.

Column: pone.0174356.s002.docx-2-Gene
Caption: between cases and controls and no differences were found. (Tables A and B in **S1 File**)  Comparison of neonatal ancestry between cases and controls in the initial WES.Neonatal case (n = 49) and control (n = 20) samples were compared for European and West-African ancestry proportions. Values represent mean genetic ancestry estimates generated using two-way model of admixture following maximum likelihood method with SD in parentheses (Table A). Comparison of neonatal ancestry between cases and controls in the follow-up genotyping study. Neonatal case (n = 188) and control (n = 175) samples were compared for European and West-African ancestry proportions. Values represent mean genetic ancestry estimates generated using two-way model of admixture following maximum likelihood method with SD in parentheses (Table B). Missense variants not selected. Missense variants identified by WES in the genes of interest but not selected for analysis in this study are listed along with their SIFT and Polyphen2 predictions and the observed putative risk allele frequencies (RAF) for cases (n = 49) and controls (n = 20). Novel variants were submitted to dbSNP and ss ids are provided. In cases of multiple SIFT and PolyPhen2 predictions for variants that were annotated to multiple isoforms, only distinct predictions are listed (i.e. does not reflect the total number of isoforms that were actually annotated). (SIFT predictions: T = Tolerated, D = Damaging; Polyphen2 predictions: B = Benign, P = Possibly Damaging, D = Probably Damaging) (Table C). Variants identified in the TNXB gene. The positional and putative functional impact of the variants identified in the initial WES in the TNXB gene are shown. All positional information corresponds to the full length precursor Tenascin-X protein of 4242 amino acids annotating to transcript NM_019105. (chain = extent of polypeptide chain in the mature protein) (Table D). Allele frequencies of the variants identified in the TNXB gene. The table shows the allele frequencies of the putative risk allele (RAF) of variants listed in S5 Table in the general populations of CEU—Northern Europeans from Utah (European American), AFR–African (combined African populations) and ASW–Americans of African ancestry in Southwest USA (admixed African Americans) ancestries as reported in the 1000 Genomes Project [22] and their observed risk allele frequencies in the initial WES. Please note that the AFR allele frequencies constitute a super population, which includes the allele frequencies from all African populations in the 1000 Genomes Project including the ASW (Table E). Ancestry Informative Markers (AIMs) used for calculation of ancestry estimates The 102 SNPs listed above were used as ancestry informative markers (AIMs) to calculate genetic ancestry estimates. The mean allele frequency difference between the ancestral populations (West African and European) used to generate estimates was δ = 0.733 (Table F).(DOCX)  Click here for additional dat [...]
Genes (11): COL5A2 SERPINH1 COL5A1 COL2A1 CRTAP FKBP10 ELN ADAMTS2 COL1A1 COL3A1 COL1A2
